Paper: PMC4278712
Source: Rummagene, which extracts columns of genes from supplementary tables. Genes are given as human symbols even where the study used another organism, and not in the table's order.

Column: pone.0115716.s001.docx-2-Gene
Caption: Table S1 in **S1 File**  This file contains Tables S1–S5. Table S1, Questionnaire Items, Response Options and Psychometric Properties of Five Nicotine Dependence Phenotypes. NDIT Study, 1999–2008. Table S2, List of 24 Genes and 321 Tag SNPs Tested for an Association with Number of Cigarettes Smoked and Nicotine Dependence Phenotypes, NDIT Study, 1999–2008. Table S3, Estimated Beta Coefficients and P-Values for the Associations Between 321 SNPs And Number of Cigarettes Smoked and Nicotine Dependence Phenotypes. (n = 544). NDIT Study, 1999–2008. Table S4, Correlation Coefficients Between Number of Cigarettes Smoked and Nicotine Dependence Phenotypes. NDIT Study (n = 544), 1999–2008. Table S5, Linkage Disequilibrium Correlation Coefficients for SNPs in Genes COMT, DDC, DRD2/ANKK1 and OPRM1 that Were Statistically Significantly Associated with the Number of Cigarettes Smoked and/or Nicotine Dependence Phenotypes. NDIT Study, 1999–2008.(DOCX)  Click here for additional data file
Genes (22): OPRM1, NR4A2, ANKK1, BDNF, DRD2, TH, CHRNA3, GSTM1, CHRNB2, CHRNA4, MAOA, DDC, DBH, CHRNB4, CHRNA7, CHRNA6, COMT, CHRNA5, EGLN2, CHAT, CHRNB3, DRD4
